Paper: PMC6290060
Source: Rummagene, which extracts columns of genes from supplementary tables. Genes are given as human symbols even where the study used another organism, and not in the table's order.

Column: Data_Sheet_1.docx-0-Gene_Symbol; Data_Sheet_1.docx-0-ENSEMBL_ID
Caption: each drug concentration tested, an equivalent DMSO concentration was created as control (Supplementary Figure **S1**)  Click here for additional data file
Genes (20): BMP6, C1orf116, CDKN1C, CNTN3, CPA4, DCN, DSG3, GDAP1, GULP1, HEY1, KRT15, KRT19, MT1G, MT1M, PDK4, RRAGD, SDSL, SERPINB9, SHCBP1, TSPAN15

Column: Data_Sheet_1.docx-1-Gene_Symbol; fonc-08-00573.nxml--Unnamed_1; fonc-08-00573.nxml--Unnamed_2
Caption: each drug concentration tested, an equivalent DMSO concentration was created as control (Supplementary Figure **S1**)  Click here for additional data file
Genes (17): ALDOC, ANGPTL4, CCNG2, DSCC1, H2AX, IDI1, LIPG, MCM10, MCM4, MSMO1, MVD, NDRG1, P4HA1, PCSK9, PPM1K, RFC5, WIPI1

Column: Data_Sheet_1.docx-1-ENSEMBL_ID
Caption: each drug concentration tested, an equivalent DMSO concentration was created as control (Supplementary Figure **S1**)  Click here for additional data file
Genes (16): ALDOC, ANGPTL4, CCNG2, DSCC1, H2AX, IDI1, LIPG, MCM10, MCM4, MSMO1, MVD, NDRG1, P4HA1, PCSK9, PPM1K, RFC5

Column: Data_Sheet_1.docx-2-HSAEC
Caption: each drug concentration tested, an equivalent DMSO concentration was created as control (Supplementary Figure **S1**)  Click here for additional data file
Genes (11): CSF2, ERBB2, ESR1, FOXO3, HGF, IFNG, IL1B, NUPR1, TGFB1, TNF, TP53

Column: Data_Sheet_1.docx-3-A549
Caption: each drug concentration tested, an equivalent DMSO concentration was created as control (Supplementary Figure **S1**)  Click here for additional data file
Genes (13): CCND1, CDKN1A, CSF2, E2F1, E2F4, ERBB2, ESR1, FOXO3, HGF, NUPR1, RABL6, TBX2, TP53

Column: Data_Sheet_1.docx-4-HCT116
Caption: each drug concentration tested, an equivalent DMSO concentration was created as control (Supplementary Figure **S1**)  Click here for additional data file
Genes (14): CCND1, CDKN1A, CSF2, E2F1, E2F4, ERBB2, ESR1, FOXO3, HGF, NUPR1, RABL6, SCAP, SREBF2, TP53
